Paper: PMC9017752
Source: Rummagene, which extracts columns of genes from supplementary tables. Genes are given as human symbols even where the study used another organism, and not in the table's order.

Column: CAC2-42-355-s006.docx-1-Gene_target
Caption: Supplementary Materials and Methods, including the characteristics of patient‐derived HNSCC cell lines (Supplementary Table **S1**)  Supporting information  Click here for additional data file
Genes (31): OGN, FCN3, CPB2, CXCL13, CXCL2, SFTPA2, CHRDL1, LPL, SFTPC, CTHRC1, SPP1, MMP1, CD36, HHIP, COL6A6, COL11A1, COL10A1, MAMDC2, TNNC1, PCOLCE2, GREM1, WIF1, ADAMTS8, ACTB, IL6, S100A2, MMP12, SFTPD, GAPDH, S100A12, ABI3BP

Column: CAC2-42-355-s006.docx-3-Gene
Caption: Supplementary Materials and Methods, including the characteristics of patient‐derived HNSCC cell lines (Supplementary Table **S1**)  Supporting information  Click here for additional data file
Genes (29): CD36, MAMDC2, COL11A1, S100A2, HHIP, S100A12, FCN3, GREM1, COL10A1, PCOLCE2, TNNC1, ABI3BP, SFTPC, MMP1, WIF1, LPL, MMP12, OGN, CHRDL1, IL6, CPB2, COL6A6, SFTPA2, ADAMTS8, SFTPD, CXCL2, SPP1, CTHRC1, CXCL13
